Paper: PMC6836675
Gene lists read by software from the paper's tables and supplementary files (Rummagene). Names were converted to human gene symbols, whatever the organism studied; row order is not kept.

Column: v1.xml-Table_1-AD-by-proxy_Phase_2
Genes (27): ABCA7 APH1B SCIMP ECHDC3 ADAM10 ABI3 ALPK2 KAT8 BIN1 EPHA1 SLC24A4 HLA-DRB1 HS3ST1 PICALM CLNK HESX1 CD2AP CNTNAP2 CD33 ADAMTS4 CR1 APOE CASS4 SORL1 TREM2 MS4A6A ZCWPW1
